Gene lists read by software from the paper's tables and supplementary files (Rummagene). Names were converted to human gene symbols, whatever the organism studied; row order is not kept.

Genes (366): ONECUT2, FILIP1L, N4BP2, CEP295, PTCHD4, IL13RA2, CRTAC1, COL1A1, PHIP, SST, ACTC1, S100B, C18orf54, CHD9, EIF5B, COBLL1, AKAP9, FAM184A, NECAB1, SGIP1, ATP10D, HOPX, CENPE, JRK, PAX3, ZNF583, SPINK5, TPR, UGGT2, ANKRD36B, ONECUT3, GOLGA4, C1orf115, CDHR1, KLHL14, SORCS1, SCML1, BACE2, STARD4, ZNF562, LRRCC1, CEP162, CAMK4, RB1CC1, VPS13A, MICAL2, OTX1, C10orf105, DST, ZNF441, MECOM, THNSL2, FAM111B, ANKRD36, ANKRD26, BRCA2, NDP, RBMS1, GCC2, CWF19L2, GBX2, PTGIS, RBM41, GYG2, IGSF1, HLA-C, PLCB2, PPIG, CSMD1, PLCB1, CCDC14, GABRR1, HOXB6, MYSM1, CREB5, HOXB7, LAMC3, ABCC8, KRT8, NIPBL, GPC3, GOLIM4, FBXW4, H1-5, ETAA1, GASK1B, BAZ2B, RIF1, CNTN6, PADI2, TBX15, ID1, DSC2, PIK3C2A, ZNF480, HRC, CLVS2, MDGA2, SPARCL1, BDP1, ZNF135, CCDC88A, BGN, HOXB5, RBP1, THOC2, PAPPA, DMTF1, RANBP2, FAM86B1, SMC5, CD2AP, SYNE2, PDE1C, FAM181B, FKBP5, PLAGL1, ZFYVE16, MOCOS, EPB41L4A, ZNF582, RESF1, CEP85L, KTN1, CFLAR, CADM2, CADPS, KIF20B, ROR1, LRRIQ1, CEP290, TMF1, MNS1, CSMD2, SNAI2, ALDOC, THUMPD2, KIF18A, GRIN2A, DPYD, ZNF292, DOCK9, STAT6, TCEAL7, HOXC9, THOC1, SHISA2, PDE12, SLC6A5, IL4R, POU5F2, HOXB9, BLTP1, PRKCD, QPCT, HSPA4L, PNN, NKTR, ATRX, CHD1, S100A11, LIX1, H2AJ, HOXB8, FOLH1, LRFN5, PCSK6, DBX1, DYNC2H1, PEPD, H4C16, NIPA1, DNAJB14, PRTFDC1, SMC4, SP100, CCL2, TRIP11, NUDT12, DDX60L, APC, REV3L, ASPM, SUSD5, ZNF638, PI15, IFT74, TNC, MIS18BP1, ZNF107, ABI3BP, GRM4, ALKAL2, HYDIN, LGALS8, UPF3B, SERPINB1, PRSS12, ZNF439, DGKH, CPNE8, SREK1, ADAMTS5, SUSD2, ATF7IP2, CSRP1, CHL1, KCNE4, ENHO, UACA, GUCY1A2, CEP152, ONECUT1, ZNF440, VSTM2A, COL26A1, PLPPR1, FSIP2, TNFRSF10D, H2BC13, SLC6A9, NPIPB2, NR4A2, RAD50, IL32, DRD2, ZNF280D, HOXC8, ZNF138, KCNT2, SMC3, SMC6, GSTM1, BOD1L1, SHISA6, ZNF730, ARID4A, ZNF91, RAB3IP, TNFRSF1B, GLS, TBC1D15, TMEM132D, PAX8, LARP7, SLK, CNTRL, ZEB1, SHPRH, PNISR, EFNA5, CAT, CDH10, SMC2, CFAP126, ZNF132, NEUROG1, ROCK1, ZMAT1, SGO2, FABP3, ZNF154, NIPA2, SLC7A11, LRIG1, SLCO1A2, SMN2, TEX15, ZDHHC11B, RBBP6, ZBTB41, LHX5, CCDC186, RHPN2, ITGB4, PCLO, ADCY8, HOXA10, UBLCP1, H2AC13, CIBAR2, KCNJ10, RBM25, FLNC, NRK, STX3, ADAMTS20, SCN9A, HMGN5, PHF3, HEYL, SACS, LHFPL3, KNL1, NHS, ESF1, PHACTR2, CENPF, FRRS1L, CCDC82, NTN1, MLF1, KCNH7, VPS13C, CLEC2D, ZC3H13, PURG, HOXA9, ENC1, JMJD1C, MME, FAM221A, GULP1, TFPI, HECTD2, TLR4, SYT14, CASP8AP2, EEA1, TSGA10, KIF14, MX1, TCEAL5, SLC1A3, HPS1, ITGB5, MAP7D2, ZNF835, TRMT9B, CNTNAP2, KRABD5, CEP126, LCORL, RADX, GOLGA8A, GOLGB1, FRA10AC1, ZFC3H1, TTLL7, PAX6, SALL3, FAM228B, PCDH9, PDE3B, NGFR, ZNF92, HIBCH, MIPOL1, CTSF, POMZP3, CNTN4, SAXO2, INHBA, ZP3, ZNF221, CCDC18, CAPS2, POU2F2, GEN1, PCDHGA10, NAALADL2, CDH12, ANKRD12, SLC13A3, MANEA, FOXJ1
Column: 41537_2017_33_MOESM1_ESM.xlsx-SIT1-SIT1_Top_500_differentially_expressed_genes_with_perturbations_in_CNTNAP2_carrier_NGN2-neurons_using_DESeq2
Caption: Differential expression analysis was performed using DESeq2**1**  SI Tables 1-3

Paper: PMC5624885
